Paper: PMC6854708 (part 15 of 17)
Source: Rummagene, which extracts columns of genes from supplementary tables. Genes are given as human symbols even where the study used another organism, and not in the table's order.

Column: 12920_2019_586_MOESM8_ESM.xlsx-gene_by_patient-Unnamed_1173
Caption: different sizes of differentially expressed genes for different patients (Fig. 4a and Additional file **8**)  Additional file 8: Table S7. IDASeq analysis
Genes (7): GLUL, EMX1, KRT12, ZNF799, TMEM158, ACOT1, SYTL3

Column: 12920_2019_586_MOESM8_ESM.xlsx-gene_by_patient-Unnamed_1174
Caption: different sizes of differentially expressed genes for different patients (Fig. 4a and Additional file **8**)  Additional file 8: Table S7. IDASeq analysis
Genes (7): JAML, COL18A1, EHD2, ALDH1L2, SORL1, SLC46A3, CHRDL1

Column: 12920_2019_586_MOESM8_ESM.xlsx-gene_by_patient-Unnamed_1175
Caption: different sizes of differentially expressed genes for different patients (Fig. 4a and Additional file **8**)  Additional file 8: Table S7. IDASeq analysis
Genes (7): CAP2, RNF34, HSPA1A, RAP1GDS1, ATXN3, ZNF268, EHD3

Column: 12920_2019_586_MOESM8_ESM.xlsx-gene_by_patient-Unnamed_1176
Caption: different sizes of differentially expressed genes for different patients (Fig. 4a and Additional file **8**)  Additional file 8: Table S7. IDASeq analysis
Genes (7): GLB1L, IDI1, TRPS1, PGM2L1, MTMR7, SFXN3, SUSD6

Column: 12920_2019_586_MOESM8_ESM.xlsx-gene_by_patient-Unnamed_1177
Caption: different sizes of differentially expressed genes for different patients (Fig. 4a and Additional file **8**)  Additional file 8: Table S7. IDASeq analysis
Genes (7): SPART, CYP4F22, LEAP2, DSC3, NOTCH1, ADAM33, LHX9

Column: 12920_2019_586_MOESM8_ESM.xlsx-gene_by_patient-Unnamed_1178
Caption: different sizes of differentially expressed genes for different patients (Fig. 4a and Additional file **8**)  Additional file 8: Table S7. IDASeq analysis
Genes (7): POLR1E, CREM, POLG, FLVCR2, SH3GLB2, RBM20, S100P

Column: 12920_2019_586_MOESM8_ESM.xlsx-gene_by_patient-Unnamed_1179
Caption: different sizes of differentially expressed genes for different patients (Fig. 4a and Additional file **8**)  Additional file 8: Table S7. IDASeq analysis
Genes (7): GBE1, R3HDML, CEACAM3, IFIH1, ZNF397, TBCA, ARHGEF3

Column: 12920_2019_586_MOESM8_ESM.xlsx-gene_by_patient-Unnamed_1180
Caption: different sizes of differentially expressed genes for different patients (Fig. 4a and Additional file **8**)  Additional file 8: Table S7. IDASeq analysis
Genes (7): MTARC1, H1-5, TRMT1L, SEPHS2, ARF3, SRC, PLK3

Column: 12920_2019_586_MOESM8_ESM.xlsx-gene_by_patient-Unnamed_1181
Caption: different sizes of differentially expressed genes for different patients (Fig. 4a and Additional file **8**)  Additional file 8: Table S7. IDASeq analysis
Genes (7): BRWD3, DRC8, IL27, METTL9, THRSP, MOV10L1, ARRDC2

Column: 12920_2019_586_MOESM8_ESM.xlsx-gene_by_patient-Unnamed_1182
Caption: different sizes of differentially expressed genes for different patients (Fig. 4a and Additional file **8**)  Additional file 8: Table S7. IDASeq analysis
Genes (6): GRM3, TEX11, ABCA7, RPS6KA2, TBX19, ABRACL

Column: 12920_2019_586_MOESM8_ESM.xlsx-gene_by_patient-Unnamed_1183
Caption: different sizes of differentially expressed genes for different patients (Fig. 4a and Additional file **8**)  Additional file 8: Table S7. IDASeq analysis
Genes (7): ADAP2, PRKAR2B, CFAP161, APLF, CCDC8, ZIC1, NEIL1

Column: 12920_2019_586_MOESM8_ESM.xlsx-gene_by_patient-Unnamed_1184
Caption: different sizes of differentially expressed genes for different patients (Fig. 4a and Additional file **8**)  Additional file 8: Table S7. IDASeq analysis
Genes (6): HAAO, ARNT2, ABLIM1, PIGM, SERP2, FAM220A

Column: 12920_2019_586_MOESM8_ESM.xlsx-gene_by_patient-Unnamed_1185
Caption: different sizes of differentially expressed genes for different patients (Fig. 4a and Additional file **8**)  Additional file 8: Table S7. IDASeq analysis
Genes (7): CRACR2B, GADD45B, CTSF, ZNF391, DLGAP5, UNC5B, THBS1

Column: 12920_2019_586_MOESM8_ESM.xlsx-gene_by_patient-Unnamed_1186
Caption: different sizes of differentially expressed genes for different patients (Fig. 4a and Additional file **8**)  Additional file 8: Table S7. IDASeq analysis
Genes (6): SLC2A10, VWDE, CCNB3, RAPGEF4, TLR1, TCN2

Column: 12920_2019_586_MOESM8_ESM.xlsx-gene_by_patient-Unnamed_1187
Caption: different sizes of differentially expressed genes for different patients (Fig. 4a and Additional file **8**)  Additional file 8: Table S7. IDASeq analysis
Genes (7): SLC15A3, NRSN1, SERINC2, IL1RAPL1, MCUB, E2F4, ANKRD1

Column: 12920_2019_586_MOESM8_ESM.xlsx-gene_by_patient-Unnamed_1188
Caption: different sizes of differentially expressed genes for different patients (Fig. 4a and Additional file **8**)  Additional file 8: Table S7. IDASeq analysis
Genes (7): MTHFD2, CD14, SLC2A2, TFDP1, PTPN14, HLA-DRA, ZFHX4

Column: 12920_2019_586_MOESM8_ESM.xlsx-gene_by_patient-Unnamed_1189
Caption: different sizes of differentially expressed genes for different patients (Fig. 4a and Additional file **8**)  Additional file 8: Table S7. IDASeq analysis
Genes (7): PDE7B, ZNF517, CLTRN, GSTM5, SERPINB9, RPP14, HOXD9

Column: 12920_2019_586_MOESM8_ESM.xlsx-gene_by_patient-Unnamed_1190
Caption: different sizes of differentially expressed genes for different patients (Fig. 4a and Additional file **8**)  Additional file 8: Table S7. IDASeq analysis
Genes (7): PTPRE, SIGMAR1, SFMBT2, MYO18B, KDELR1, RBPJ, DDX60

Column: 12920_2019_586_MOESM8_ESM.xlsx-gene_by_patient-Unnamed_1191
Caption: different sizes of differentially expressed genes for different patients (Fig. 4a and Additional file **8**)  Additional file 8: Table S7. IDASeq analysis
Genes (6): NDUFS6, ACVR1, CNGA1, CFAP57, RGS3, ELK3

Column: 12920_2019_586_MOESM8_ESM.xlsx-gene_by_patient-Unnamed_1192
Caption: different sizes of differentially expressed genes for different patients (Fig. 4a and Additional file **8**)  Additional file 8: Table S7. IDASeq analysis
Genes (7): DHX40, PTPN21, ACOX2, NSA2, LRRC15, IDH2, PLK4

Column: 12920_2019_586_MOESM8_ESM.xlsx-gene_by_patient-Unnamed_1193
Caption: different sizes of differentially expressed genes for different patients (Fig. 4a and Additional file **8**)  Additional file 8: Table S7. IDASeq analysis
Genes (7): TNFRSF1B, ZNF860, NOTUM, SLC25A12, ZNF285, PDCL, DNAJC15

Column: 12920_2019_586_MOESM8_ESM.xlsx-gene_by_patient-Unnamed_1194
Caption: different sizes of differentially expressed genes for different patients (Fig. 4a and Additional file **8**)  Additional file 8: Table S7. IDASeq analysis
Genes (6): RAPGEF5, ME1, TWSG1, RGS6, ACKR5, FCGR2B

Column: 12920_2019_586_MOESM8_ESM.xlsx-gene_by_patient-Unnamed_1195
Caption: different sizes of differentially expressed genes for different patients (Fig. 4a and Additional file **8**)  Additional file 8: Table S7. IDASeq analysis
Genes (7): SOD1, SPRED1, SLC25A17, DOCK6, SLC28A3, CPEB4, PTX3

Column: 12920_2019_586_MOESM8_ESM.xlsx-gene_by_patient-Unnamed_1196
Caption: different sizes of differentially expressed genes for different patients (Fig. 4a and Additional file **8**)  Additional file 8: Table S7. IDASeq analysis
Genes (6): RAI1, SLC27A2, PMF1, MKX, PRDM6, STK3

Column: 12920_2019_586_MOESM8_ESM.xlsx-gene_by_patient-Unnamed_1197
Caption: different sizes of differentially expressed genes for different patients (Fig. 4a and Additional file **8**)  Additional file 8: Table S7. IDASeq analysis
Genes (7): FXYD5, TYMP, MUC4, OAS3, CDCA8, PEX12, ECHDC3

Column: 12920_2019_586_MOESM8_ESM.xlsx-gene_by_patient-Unnamed_1198
Caption: different sizes of differentially expressed genes for different patients (Fig. 4a and Additional file **8**)  Additional file 8: Table S7. IDASeq analysis
Genes (7): NRG1, LARP6, SELENOM, FAM20A, PCGF5, PLA2G1B, EDN1

Column: 12920_2019_586_MOESM8_ESM.xlsx-gene_by_patient-Unnamed_1199
Caption: different sizes of differentially expressed genes for different patients (Fig. 4a and Additional file **8**)  Additional file 8: Table S7. IDASeq analysis
Genes (7): GDF6, NIPAL1, ASF1B, CCNB2, ROR1, CLDN2, ADD1

Column: 12920_2019_586_MOESM8_ESM.xlsx-gene_by_patient-Unnamed_1200
Caption: different sizes of differentially expressed genes for different patients (Fig. 4a and Additional file **8**)  Additional file 8: Table S7. IDASeq analysis
Genes (7): GABBR1, GPR171, PNPLA6, FZD8, ORAI2, MEOX2, ATP8A1

Column: 12920_2019_586_MOESM8_ESM.xlsx-gene_by_patient-Unnamed_1201
Caption: different sizes of differentially expressed genes for different patients (Fig. 4a and Additional file **8**)  Additional file 8: Table S7. IDASeq analysis
Genes (7): LPCAT4, GNAZ, MUC16, MRPS15, RAB11FIP1, DUT, KIF22

Column: 12920_2019_586_MOESM8_ESM.xlsx-gene_by_patient-Unnamed_1202
Caption: different sizes of differentially expressed genes for different patients (Fig. 4a and Additional file **8**)  Additional file 8: Table S7. IDASeq analysis
Genes (7): POLR3C, SPRYD7, SERPINC1, RAB27B, RENBP, MBNL2, KANK4

Column: 12920_2019_586_MOESM8_ESM.xlsx-gene_by_patient-Unnamed_1203
Caption: different sizes of differentially expressed genes for different patients (Fig. 4a and Additional file **8**)  Additional file 8: Table S7. IDASeq analysis
Genes (7): AK1, PPP1R3E, HARS2, MT1M, SVEP1, ANXA9, FN3K

Column: 12920_2019_586_MOESM8_ESM.xlsx-gene_by_patient-Unnamed_1204
Caption: different sizes of differentially expressed genes for different patients (Fig. 4a and Additional file **8**)  Additional file 8: Table S7. IDASeq analysis
Genes (7): PTGER2, IGLL5, TSKU, ADAM32, RAB34, SH3RF2, GLUD1

Column: 12920_2019_586_MOESM8_ESM.xlsx-gene_by_patient-Unnamed_1205
Caption: different sizes of differentially expressed genes for different patients (Fig. 4a and Additional file **8**)  Additional file 8: Table S7. IDASeq analysis
Genes (7): CLDN4, TGFBI, IDH3B, ZNF445, TRPC4, RBP7, PIP5K1C

Column: 12920_2019_586_MOESM8_ESM.xlsx-gene_by_patient-Unnamed_1206
Caption: different sizes of differentially expressed genes for different patients (Fig. 4a and Additional file **8**)  Additional file 8: Table S7. IDASeq analysis
Genes (7): PKIB, ST3GAL2, ZNF568, PODN, GRHL2, VPS13A, ATP6V1F

Column: 12920_2019_586_MOESM8_ESM.xlsx-gene_by_patient-Unnamed_1207
Caption: different sizes of differentially expressed genes for different patients (Fig. 4a and Additional file **8**)  Additional file 8: Table S7. IDASeq analysis
Genes (7): NAA16, MVB12B, NFATC2IP, ANXA3, NNT, SPINK6, ENDOD1

Column: 12920_2019_586_MOESM8_ESM.xlsx-gene_by_patient-Unnamed_1208
Caption: different sizes of differentially expressed genes for different patients (Fig. 4a and Additional file **8**)  Additional file 8: Table S7. IDASeq analysis
Genes (7): ZNF329, CD300E, COL5A3, DENND11, CYP2C9, REEP5, PPP2R2C

Column: 12920_2019_586_MOESM8_ESM.xlsx-gene_by_patient-Unnamed_1209
Caption: different sizes of differentially expressed genes for different patients (Fig. 4a and Additional file **8**)  Additional file 8: Table S7. IDASeq analysis
Genes (7): ILF3, SAT1, KCNMB3, PGRMC1, CD28, DDAH1, EOMES

Column: 12920_2019_586_MOESM8_ESM.xlsx-gene_by_patient-Unnamed_1210
Caption: different sizes of differentially expressed genes for different patients (Fig. 4a and Additional file **8**)  Additional file 8: Table S7. IDASeq analysis
Genes (7): RBPMS, ECM2, SLC22A7, COX11, CHN1, EPS8L1, ETNK2

Column: 12920_2019_586_MOESM8_ESM.xlsx-gene_by_patient-Unnamed_1211
Caption: different sizes of differentially expressed genes for different patients (Fig. 4a and Additional file **8**)  Additional file 8: Table S7. IDASeq analysis
Genes (7): SLC5A10, BHLHE22, PALLD, KLF13, SLC38A7, PGK2, NRBF2

Column: 12920_2019_586_MOESM8_ESM.xlsx-gene_by_patient-Unnamed_1212
Caption: different sizes of differentially expressed genes for different patients (Fig. 4a and Additional file **8**)  Additional file 8: Table S7. IDASeq analysis
Genes (7): PCDHGA2, ZDBF2, SLC25A42, TSEN15, EVI2B, ZNF569, LETM2

Column: 12920_2019_586_MOESM8_ESM.xlsx-gene_by_patient-Unnamed_1213
Caption: different sizes of differentially expressed genes for different patients (Fig. 4a and Additional file **8**)  Additional file 8: Table S7. IDASeq analysis
Genes (7): SEC16A, PRADC1, FIBIN, PRR5L, DLL4, SLC41A2, ZPLD1

Column: 12920_2019_586_MOESM8_ESM.xlsx-gene_by_patient-Unnamed_1214
Caption: different sizes of differentially expressed genes for different patients (Fig. 4a and Additional file **8**)  Additional file 8: Table S7. IDASeq analysis
Genes (7): PTGER3, CYP2W1, FBLN5, MXI1, GON7, FN3KRP, ZDHHC11

Column: 12920_2019_586_MOESM8_ESM.xlsx-gene_by_patient-Unnamed_1215
Caption: different sizes of differentially expressed genes for different patients (Fig. 4a and Additional file **8**)  Additional file 8: Table S7. IDASeq analysis
Genes (7): DRAM1, CNR1, AKR1B10, INSRR, PHF20L1, GRK6, SLC6A12

Column: 12920_2019_586_MOESM8_ESM.xlsx-gene_by_patient-Unnamed_1216
Caption: different sizes of differentially expressed genes for different patients (Fig. 4a and Additional file **8**)  Additional file 8: Table S7. IDASeq analysis
Genes (7): FGD3, IL32, RADX, EDEM1, LAMA1, PRKAA2, SLC17A2

Column: 12920_2019_586_MOESM8_ESM.xlsx-gene_by_patient-Unnamed_1217
Caption: different sizes of differentially expressed genes for different patients (Fig. 4a and Additional file **8**)  Additional file 8: Table S7. IDASeq analysis
Genes (7): EFNA3, ATN1, ARL4C, VWDE, ARHGEF4, EHBP1L1, TIAM1

Column: 12920_2019_586_MOESM8_ESM.xlsx-gene_by_patient-Unnamed_1218
Caption: different sizes of differentially expressed genes for different patients (Fig. 4a and Additional file **8**)  Additional file 8: Table S7. IDASeq analysis
Genes (7): IL2RA, PPP1R36, FYB1, SIPA1L2, PRR18, MBOAT4, NUDT15

Column: 12920_2019_586_MOESM8_ESM.xlsx-gene_by_patient-Unnamed_1219
Caption: different sizes of differentially expressed genes for different patients (Fig. 4a and Additional file **8**)  Additional file 8: Table S7. IDASeq analysis
Genes (7): IGFBP3, MGAT4C, ARSA, AHSA1, P2RY4, ZBTB6, ADGRD1

Column: 12920_2019_586_MOESM8_ESM.xlsx-gene_by_patient-Unnamed_1220
Caption: different sizes of differentially expressed genes for different patients (Fig. 4a and Additional file **8**)  Additional file 8: Table S7. IDASeq analysis
Genes (7): CAPN5, ACAP2, TTF1, AOC1, DRG1, RRAD, NTMT1

Column: 12920_2019_586_MOESM8_ESM.xlsx-gene_by_patient-Unnamed_1221
Caption: different sizes of differentially expressed genes for different patients (Fig. 4a and Additional file **8**)  Additional file 8: Table S7. IDASeq analysis
Genes (7): INPP1, SNPH, ATIC, SOD3, SCARB1, VAMP4, FRRS1L

Column: 12920_2019_586_MOESM8_ESM.xlsx-gene_by_patient-Unnamed_1222
Caption: different sizes of differentially expressed genes for different patients (Fig. 4a and Additional file **8**)  Additional file 8: Table S7. IDASeq analysis
Genes (7): ACAD10, OSBPL10, CSK, GDF11, PTDSS1, MYH11, PKMYT1

Column: 12920_2019_586_MOESM8_ESM.xlsx-gene_by_patient-Unnamed_1223
Caption: different sizes of differentially expressed genes for different patients (Fig. 4a and Additional file **8**)  Additional file 8: Table S7. IDASeq analysis
Genes (7): LUC7L3, SPHK1, IMPA1, DTL, POF1B, TTC38, TDRD15

Column: 12920_2019_586_MOESM8_ESM.xlsx-gene_by_patient-Unnamed_1224
Caption: different sizes of differentially expressed genes for different patients (Fig. 4a and Additional file **8**)  Additional file 8: Table S7. IDASeq analysis
Genes (7): IL34, KSR2, KMT2B, NUDT5, TMEM106C, MMP1, MRPL19

Column: 12920_2019_586_MOESM8_ESM.xlsx-gene_by_patient-Unnamed_1225
Caption: different sizes of differentially expressed genes for different patients (Fig. 4a and Additional file **8**)  Additional file 8: Table S7. IDASeq analysis
Genes (7): CA14, PPP2R2B, MFF, PCDHA4, MAOA, CALY, RASGRP3

Column: 12920_2019_586_MOESM8_ESM.xlsx-gene_by_patient-Unnamed_1226
Caption: different sizes of differentially expressed genes for different patients (Fig. 4a and Additional file **8**)  Additional file 8: Table S7. IDASeq analysis
Genes (6): WDFY4, LMO3, SPAG4, MEFV, GALNT16, LY6E

Column: 12920_2019_586_MOESM8_ESM.xlsx-gene_by_patient-Unnamed_1227
Caption: different sizes of differentially expressed genes for different patients (Fig. 4a and Additional file **8**)  Additional file 8: Table S7. IDASeq analysis
Genes (7): WNK3, SNX12, MKRN3, RNF125, SEMA7A, ISOC1, CEP135

Column: 12920_2019_586_MOESM8_ESM.xlsx-gene_by_patient-Unnamed_1228
Caption: different sizes of differentially expressed genes for different patients (Fig. 4a and Additional file **8**)  Additional file 8: Table S7. IDASeq analysis
Genes (7): TMEM139, CHIC1, RIMKLA, CCNT2, ARHGEF10L, BTBD2, MCCC1

Column: 12920_2019_586_MOESM8_ESM.xlsx-gene_by_patient-Unnamed_1229
Caption: different sizes of differentially expressed genes for different patients (Fig. 4a and Additional file **8**)  Additional file 8: Table S7. IDASeq analysis
Genes (6): CEP152, LRFN3, RNFT1, ASCC3, FRMD6, RHBDF1

Column: 12920_2019_586_MOESM8_ESM.xlsx-gene_by_patient-Unnamed_1230
Caption: different sizes of differentially expressed genes for different patients (Fig. 4a and Additional file **8**)  Additional file 8: Table S7. IDASeq analysis
Genes (5): NIPA1, EXO1, TNFRSF19, BCL3, MB

Column: 12920_2019_586_MOESM8_ESM.xlsx-gene_by_patient-Unnamed_1231
Caption: different sizes of differentially expressed genes for different patients (Fig. 4a and Additional file **8**)  Additional file 8: Table S7. IDASeq analysis
Genes (6): TAPBPL, KNDC1, CCDC149, ZNF83, RORA, ATP8A2

Column: 12920_2019_586_MOESM8_ESM.xlsx-gene_by_patient-Unnamed_1232
Caption: different sizes of differentially expressed genes for different patients (Fig. 4a and Additional file **8**)  Additional file 8: Table S7. IDASeq analysis
Genes (6): TBC1D8B, ZNF30, CCDC43, CLSTN2, MN1, SMARCD2

Column: 12920_2019_586_MOESM8_ESM.xlsx-gene_by_patient-Unnamed_1233
Caption: different sizes of differentially expressed genes for different patients (Fig. 4a and Additional file **8**)  Additional file 8: Table S7. IDASeq analysis
Genes (6): CABP1, PI4KB, GLI4, DENND5B, SLC31A1, CHSY3

Column: 12920_2019_586_MOESM8_ESM.xlsx-gene_by_patient-Unnamed_1234
Caption: different sizes of differentially expressed genes for different patients (Fig. 4a and Additional file **8**)  Additional file 8: Table S7. IDASeq analysis
Genes (6): MYO5B, NAB1, NBEAL2, BORCS7, KIAA2013, MROH1

Column: 12920_2019_586_MOESM8_ESM.xlsx-gene_by_patient-Unnamed_1235
Caption: different sizes of differentially expressed genes for different patients (Fig. 4a and Additional file **8**)  Additional file 8: Table S7. IDASeq analysis
Genes (5): SSH3, CARD10, OMA1, RRAGD, C1orf210

Column: 12920_2019_586_MOESM8_ESM.xlsx-gene_by_patient-Unnamed_1236
Caption: different sizes of differentially expressed genes for different patients (Fig. 4a and Additional file **8**)  Additional file 8: Table S7. IDASeq analysis
Genes (6): R3HDM4, LGALS9C, JAKMIP3, NAT9, SMN1, HSPA12B

Column: 12920_2019_586_MOESM8_ESM.xlsx-gene_by_patient-Unnamed_1237
Caption: different sizes of differentially expressed genes for different patients (Fig. 4a and Additional file **8**)  Additional file 8: Table S7. IDASeq analysis
Genes (6): PKD2L1, WDHD1, MIS18BP1, RFXAP, ZFYVE9, GLT1D1

Column: 12920_2019_586_MOESM8_ESM.xlsx-gene_by_patient-Unnamed_1238
Caption: different sizes of differentially expressed genes for different patients (Fig. 4a and Additional file **8**)  Additional file 8: Table S7. IDASeq analysis
Genes (6): MLIP, LIMS2, SGCD, NUDT16, IFI44L, LITAF

Column: 12920_2019_586_MOESM8_ESM.xlsx-gene_by_patient-Unnamed_1239
Caption: different sizes of differentially expressed genes for different patients (Fig. 4a and Additional file **8**)  Additional file 8: Table S7. IDASeq analysis
Genes (6): IL16, LRRC75A, MUC3A, TM4SF4, SHROOM2, ZNF28

Column: 12920_2019_586_MOESM8_ESM.xlsx-gene_by_patient-Unnamed_1240
Caption: different sizes of differentially expressed genes for different patients (Fig. 4a and Additional file **8**)  Additional file 8: Table S7. IDASeq analysis
Genes (6): NBR1, RAB9B, TRABD2A, CD74, LRP8, ETFB

Column: 12920_2019_586_MOESM8_ESM.xlsx-gene_by_patient-Unnamed_1241
Caption: different sizes of differentially expressed genes for different patients (Fig. 4a and Additional file **8**)  Additional file 8: Table S7. IDASeq analysis
Genes (6): NDST1, ARHGAP28, NEK3, MB21D2, TSPAN13, TNRC18

Column: 12920_2019_586_MOESM8_ESM.xlsx-gene_by_patient-Unnamed_1242
Caption: different sizes of differentially expressed genes for different patients (Fig. 4a and Additional file **8**)  Additional file 8: Table S7. IDASeq analysis
Genes (6): SUSD5, CSNK1D, ERGIC2, SAMD15, PGAP4, UPB1

Column: 12920_2019_586_MOESM8_ESM.xlsx-gene_by_patient-Unnamed_1243
Caption: different sizes of differentially expressed genes for different patients (Fig. 4a and Additional file **8**)  Additional file 8: Table S7. IDASeq analysis
Genes (6): RBBP9, SFRP2, C8orf33, CIAO2A, ABI2, EPS8L1

Column: 12920_2019_586_MOESM8_ESM.xlsx-gene_by_patient-Unnamed_1244
Caption: different sizes of differentially expressed genes for different patients (Fig. 4a and Additional file **8**)  Additional file 8: Table S7. IDASeq analysis
Genes (6): NT5DC1, USP47, CDK8, C1QTNF3, NUF2, F13A1

Column: 12920_2019_586_MOESM8_ESM.xlsx-gene_by_patient-Unnamed_1245
Caption: different sizes of differentially expressed genes for different patients (Fig. 4a and Additional file **8**)  Additional file 8: Table S7. IDASeq analysis
Genes (6): CLDN14, PLXND1, GINM1, KPNA2, ADGRF4, SNIP1

Column: 12920_2019_586_MOESM8_ESM.xlsx-gene_by_patient-Unnamed_1246
Caption: different sizes of differentially expressed genes for different patients (Fig. 4a and Additional file **8**)  Additional file 8: Table S7. IDASeq analysis
Genes (6): HSPH1, BTK, DERL2, ZNF304, LAGE3, PAPLN

Column: 12920_2019_586_MOESM8_ESM.xlsx-gene_by_patient-Unnamed_1247
Caption: different sizes of differentially expressed genes for different patients (Fig. 4a and Additional file **8**)  Additional file 8: Table S7. IDASeq analysis
Genes (6): P4HA2, RAB3B, IQGAP1, BEND6, IGSF6, IL22RA1

Column: 12920_2019_586_MOESM8_ESM.xlsx-gene_by_patient-Unnamed_1248
Caption: different sizes of differentially expressed genes for different patients (Fig. 4a and Additional file **8**)  Additional file 8: Table S7. IDASeq analysis
Genes (6): RPS29, SP6, HTT, GPRC5C, AKAP19, MYT1L

Column: 12920_2019_586_MOESM8_ESM.xlsx-gene_by_patient-Unnamed_1250
Caption: different sizes of differentially expressed genes for different patients (Fig. 4a and Additional file **8**)  Additional file 8: Table S7. IDASeq analysis
Genes (5): GPAA1, GPR153, PLIN3, PUDP, TANC2

Column: 12920_2019_586_MOESM8_ESM.xlsx-gene_by_patient-Unnamed_1251
Caption: different sizes of differentially expressed genes for different patients (Fig. 4a and Additional file **8**)  Additional file 8: Table S7. IDASeq analysis
Genes (5): CYP27A1, SPINK5, CTSA, ZNF506, ISL2

Column: 12920_2019_586_MOESM8_ESM.xlsx-gene_by_patient-Unnamed_1252
Caption: different sizes of differentially expressed genes for different patients (Fig. 4a and Additional file **8**)  Additional file 8: Table S7. IDASeq analysis
Genes (6): RNF141, CSNK2A2, MSN, ANKFN1, VWA3B, LRGUK

Column: 12920_2019_586_MOESM8_ESM.xlsx-gene_by_patient-Unnamed_1253
Caption: different sizes of differentially expressed genes for different patients (Fig. 4a and Additional file **8**)  Additional file 8: Table S7. IDASeq analysis
Genes (6): PCDHB13, BCL2L2-PABPN1, ATP5MC3, NDUFS6, ABCG5, XPO6

Column: 12920_2019_586_MOESM8_ESM.xlsx-gene_by_patient-Unnamed_1254
Caption: different sizes of differentially expressed genes for different patients (Fig. 4a and Additional file **8**)  Additional file 8: Table S7. IDASeq analysis
Genes (6): ZIC4, WBP2, ATOX1, MLXIP, PLEKHG1, WRN

Column: 12920_2019_586_MOESM8_ESM.xlsx-gene_by_patient-Unnamed_1255
Caption: different sizes of differentially expressed genes for different patients (Fig. 4a and Additional file **8**)  Additional file 8: Table S7. IDASeq analysis
Genes (6): AEBP2, TMEM232, UBL5, PRDX2, UBE2U, DHX29

Column: 12920_2019_586_MOESM8_ESM.xlsx-gene_by_patient-Unnamed_1257
Caption: different sizes of differentially expressed genes for different patients (Fig. 4a and Additional file **8**)  Additional file 8: Table S7. IDASeq analysis
Genes (5): ZBTB26, INTS7, LANCL2, HOOK3, ABHD17A

Column: 12920_2019_586_MOESM8_ESM.xlsx-gene_by_patient-Unnamed_1258
Caption: different sizes of differentially expressed genes for different patients (Fig. 4a and Additional file **8**)  Additional file 8: Table S7. IDASeq analysis
Genes (6): TIFA, VIPR1, JADE3, IFT140, ARL4A, SOBP

Column: 12920_2019_586_MOESM8_ESM.xlsx-gene_by_patient-Unnamed_1259
Caption: different sizes of differentially expressed genes for different patients (Fig. 4a and Additional file **8**)  Additional file 8: Table S7. IDASeq analysis
Genes (6): UFC1, ADSL, BAIAP2, IFT70A, MAPK11, YTHDF3

Column: 12920_2019_586_MOESM8_ESM.xlsx-gene_by_patient-Unnamed_1260
Caption: different sizes of differentially expressed genes for different patients (Fig. 4a and Additional file **8**)  Additional file 8: Table S7. IDASeq analysis
Genes (6): TRAPPC13, HMGB1, COPA, CSMD3, SERPINE2, SLC27A1

Column: 12920_2019_586_MOESM8_ESM.xlsx-gene_by_patient-Unnamed_1261
Caption: different sizes of differentially expressed genes for different patients (Fig. 4a and Additional file **8**)  Additional file 8: Table S7. IDASeq analysis
Genes (6): FBXO17, INO80D, DDX39B, AGRN, ISLR, ALAS1

Column: 12920_2019_586_MOESM8_ESM.xlsx-gene_by_patient-Unnamed_1262
Caption: different sizes of differentially expressed genes for different patients (Fig. 4a and Additional file **8**)  Additional file 8: Table S7. IDASeq analysis
Genes (5): LMTK3, ZSCAN20, TOP3B, EPB41, CSRP1

Column: 12920_2019_586_MOESM8_ESM.xlsx-gene_by_patient-Unnamed_1263
Caption: different sizes of differentially expressed genes for different patients (Fig. 4a and Additional file **8**)  Additional file 8: Table S7. IDASeq analysis
Genes (6): VIL1, C1orf210, SFRP5, CAMLG, C4orf46, TANGO6

Column: 12920_2019_586_MOESM8_ESM.xlsx-gene_by_patient-Unnamed_1264
Caption: different sizes of differentially expressed genes for different patients (Fig. 4a and Additional file **8**)  Additional file 8: Table S7. IDASeq analysis
Genes (6): RGMB, SCN7A, WEE1, NFX1, PHF1, KCNE5

Column: 12920_2019_586_MOESM8_ESM.xlsx-gene_by_patient-Unnamed_1265
Caption: different sizes of differentially expressed genes for different patients (Fig. 4a and Additional file **8**)  Additional file 8: Table S7. IDASeq analysis
Genes (6): MAP1LC3A, SELENBP1, SCRIB, RFTN2, CBL, MRI1

Column: 12920_2019_586_MOESM8_ESM.xlsx-gene_by_patient-Unnamed_1266
Caption: different sizes of differentially expressed genes for different patients (Fig. 4a and Additional file **8**)  Additional file 8: Table S7. IDASeq analysis
Genes (6): FANCC, ERLN, CHIT1, FAN1, HNF4A, KCNJ14

Column: 12920_2019_586_MOESM8_ESM.xlsx-gene_by_patient-Unnamed_1267
Caption: different sizes of differentially expressed genes for different patients (Fig. 4a and Additional file **8**)  Additional file 8: Table S7. IDASeq analysis
Genes (5): MAP3K20, CLDN5, ADAMTS10, TTYH3, MAT1A

Column: 12920_2019_586_MOESM8_ESM.xlsx-gene_by_patient-Unnamed_1268
Caption: different sizes of differentially expressed genes for different patients (Fig. 4a and Additional file **8**)  Additional file 8: Table S7. IDASeq analysis
Genes (5): BPTF, MVB12A, RPS15, HACE1, MARCHF8

Column: 12920_2019_586_MOESM8_ESM.xlsx-gene_by_patient-Unnamed_1269
Caption: different sizes of differentially expressed genes for different patients (Fig. 4a and Additional file **8**)  Additional file 8: Table S7. IDASeq analysis
Genes (6): TMTC2, KCNH8, MAST2, MAB21L3, S100P, CENPK
